Paper: PMC10621609
Source: Rummagene, which extracts columns of genes from supplementary tables. Genes are given as human symbols even where the study used another organism, and not in the table's order.

Column: ajc-27-11-628.nxml--Genes_with_Variants
Caption: the classification and description of variants identified within the total population are provided in **Table 5**  Classification and Description of Variants Identified Within the Total Population (n = 133)HCM Variants (n = 98)MYBPC3MYH7MYL3TNNI3TNNT2TPM1HCM phenocopies (n = 33)DESFLNCLAMP2PRKAG2TTRGLA Variants (n = 2)GLA
Genes (12): DES FLNC GLA LAMP2 MYBPC3 MYH7 MYL3 PRKAG2 TNNI3 TNNT2 TPM1 TTR
